Gene lists read by software from the paper's tables and supplementary files (Rummagene). Names were converted to human gene symbols, whatever the organism studied; row order is not kept.

Genes (16): COMT, CYP11A1, CYP17A1, CYP19A1, CYP21A2, CYP24A1, CYP26A1, CYP2D6, CYP3A4, CYP4V2, HSD17B1, HSD17B7, HSD3B2, MOCS3, SULT1E1, TBXAS1
Column: main.nxml--Gene_symbol
Caption: The main pathways were those of the ECM and steroid synthesis (Tables 1 and **2**)  Differentially expressed genes involved in steroid hormone biosynthesisCYP19A1CYP21A2COMTCYP11A1MOCS3HSD17B1CYP17A1CYP2D6CYP1C1SULT1E1HSD3B2CYP2AB2CYP4V2CYP3A4cyp3A37CYP26A1CYP24A1TBXAS1CYP2J24PHSD17B7

Genes (20): C3, CD34, CD4, CD86, COL1A2, COL4A1, COL4A2, COL6A2, COLEC12, ESAM, FN1, ICOSLG, ITGB1, ITGB3, ITGB6, LAMB3, NLGN3, SV2B, THBS2, VCAN
Column: mmc1.docx-0-Gene_name
Caption: Supplementary Table 1

Paper: PMC7597661
